Gene lists read by software from the paper's tables and supplementary files (Rummagene). Names were converted to human gene symbols, whatever the organism studied; row order is not kept.

Genes (9): ATP5PF, F10, F11, F2, F3, F5, F7, F8, F9
Column: FSN3-14-e71368.nxml-TABLE_2-Formulations

Genes (7): ATP5PF, F2, F3, F5, F7, F8, F9
Column: FSN3-14-e71368.nxml-TABLE_8-F

Paper: PMC12750514
